Gene lists read by software from the paper's tables and supplementary files (Rummagene). Names were converted to human gene symbols, whatever the organism studied; row order is not kept.

Genes (1956): NIT1, MLST8, CCDC117, LOC728392, DIAPH1, CHST2, DPYSL2, SETD2, PDE7A, MIEF1, SEC61A2, PIAS4, KCTD20, SF3B5, PLIN3, CHMP1A, ZFP64, TMEM9, BRAT1, YTHDF3, GTF2I, SEMA6A, FLNA, GTPBP1, COMMD2, SYN3, TACC3, NUMA1, CCNB1, GTF2A1, PGLS, OTOGL, GPR160, GNB5, LDLR, PSRC1, CDK13, ABCF2, CAVIN1, ARID3A, B4GALT1, ATXN7L3, IL6ST, CDKN1B, ARHGAP19, ST6GAL1, ERO1A, SSC4D, ERVH48-1, CHST14, NANOG, PAFAH1B2, TENT4A, KLF16, EIF3J, PPM1B, SIAE, ATP6V1D, DCP2, KHDRBS1, GBA2, LZTR1, PRDX6, ATG9A, CDH3, NLGN4X, ZDHHC3, MMP24-AS1-EDEM2, NMNAT3, IST1, PRICKLE3, SLC25A1, INPPL1, PVR, PRELID1, QSER1, RBM47, SEMA4C, LTN1, PACSIN3, NR6A1, EIF4G1, MORN1, FUBP3, ZCCHC9, NR2C2, PPRC1, TMEM63B, VPS35, POLDIP3, ATP1A1, RABEP1, NRSN2, MPPE1, KAT6A, POLR1C, SIN3A, TCOF1, NOTCH3, VAT1, XPO5, SMAD7, PALM, DIPK1B, RPL13, NDC1, AAR2, NSD3, DDIT4, PPP3CB, TRAPPC8, MECOM, IP6K2, MTF2, PMAIP1, STARD3NL, PTGES2, MATCAP2, LRRC47, DCAF8, NTS, RAB15, FMNL2, HIVEP1, HSPD1, KBTBD2, ABHD12, IRX1, ARL2, C12orf43, OIP5, PTPN1, PRR12, GPR107, ARLN, ORMDL2, PLAAT3, QSOX1, KIF3B, SPECC1L, IFITM1, SYNJ2BP-COX16, TRNP1, FEN1, NFE2L3, FAM219B, HEY1, TMEM33, SH3PXD2A, APCDD1, NDEL1, ABHD4, SERPING1, TREH, FOXO3, ERBB2, SNX13, WEE1, UGCG, SERTAD2, NOLC1, PKP3, KRT8, HCFC1, STIMATE-MUSTN1, LRRC57, TUNAR, APEH, FAR2, SAMD4B, MEA1, ZNF629, VMA21, RESF1, SGCD, CCNYL1, SORL1, AGL, RFNG, SELENOT, RPL26, DHX8, PGK1, CBFA2T2, IER5, TLNRD1, JUND, WDFY2, TSGA10, AHNAK, CEP57, WDFY3, ATP6V1B2, YRDC, DNAJC3, UBE2I, NOP16, MRPS33, ZNF253, YKT6, IGFBPL1, HFM1, SPRING1, RPN1, CA4, CDC42EP3, MYO1C, ABCA1, NHSL3, KDM6B, TOM1L1, ELK1, MCM9, PPP6C, HGSNAT, MGAT1, KCNQ3, NUDT3, PLA2G12A, ARHGAP33, CD46, ZNF92, DLST, ARL6IP6, PSMD11, MRPS24, PRMT6, SHBG, ZBED4, MTR, SLC41A3, U2AF2, ZNF593OS, FBXO7, EDA, ST3GAL2, FBLIM1, CTCF, ITGA6, DCAF5, RAB8A, GPX3, OGFR, VPS26A, TRAPPC11, NRAS, PLEKHA4, PUM1, RBM6, LIN28B, COPG2, MLX, YME1L1, OVCA2, ZNF614, EML4, ARF1, CDK12, ZNF730, ATG4D, KCTD3, CDA, RALBP1, MCAM, KCNAB1, TSR1, F2R, IGFBP2, GPC3, GRSF1, TMEM250, LARP1, FBXW2, KLC3, RTN4RL1, TAX1BP1, MELK, HELZ, ZNF721, ERLIN1, RIMKLB, CDC25A, ZNF226, ESF1, PAXIP1, MED1, PKM, SET, SALL4, JOSD1, ZNF320, DDX42, KIF3C, POLR2B, CACHD1, INTS1, SNX24, BLACAT1, EVA1B, FDX2, MAP1B, NCBP3, BCL2L2, SMIM14, SEC14L1, GRN, RAB9A, ANKRD18B, LPCAT3, TET1, ZHX2, IRF2BP2, UBOX5, FGFR1, TAB2, RNF213, RIF1, ATP1B2, MYO6, GNPNAT1, UTF1, STX7, EIF4B, PITPNA, TRAPPC2B, H2AZ1, EGLN2, CHPF, CCND2, TXNIP, NYNRIN, LAMA2, SYVN1, TLE3, SERP1, PDS5A, CRYBG3, PMPCA, USF2, SLC19A1, VASH1, FYTTD1, EPS15, GPRC5A, C2CD4C, PHB1, UBE2O, RHOQ, AMMECR1L, CRHBP, CENPF, ALAD, PNRC1, GATA2, MEI4, TOB1, COX7C, COX16, EPB41L4A, URGCP, DNMT3A, CCNB1IP1, PRR15, ATP11A, SPATA6, C1GALT1, DNAJB4, TRIM8, ZNF358, GNAQ, MEX3A, RPL19, SLC7A6OS, TSC22D1, TMEM38B, FAM222B, ATP6V0C, PELI1, AFF1, YPEL2, KAZN, UNK, NCOA2, ARF3, KIF1B, TAB1, WDR45B, MLXIP, SCO2, RRM2, SEL1L, SRSF4, ZNF317, UBB, CRCP, RBM8A, CD2BP2, ADAM19, ILK, ASXL1, FGFR3, SLC6A6, ATR, CCND1, SSR3, LRRC59, TAF1C, GLG1, NPRL3, AP3M1, FCGRT, TLN2, SLC38A1, ZNF43, RBMS1, ARID1B, DND1, KMT2D, SLC39A6, PRPS2, OGDH, LARP4, IMMP1L, KLHL22, ZBTB18, TRAM2, COL9A2, MAPK8IP3, MIDN, TSPAN9, PPM1G, CLIP2, EHD2, ENO2, FNDC3B, ATP11C, LEO1, LEMD3, RAB11FIP1, IWS1, ZNF423, ATP8A1, TEAD1, ATP2B4, CDK16, CHURC1-FNTB, NOP14, TOMM70, REEP5, MEX3C, STIMATE, PHTF2, PPP2R5C, BRF1, RPL7L1, TDRP, SEPTIN8, FUT4, AIF1L, FEM1B, INAVA, MSL2, ATP2A3, ARMC1, AKAP1, MME, STIL, FHL3, SPSB1, HYAL2, GALC, STAT2, BCL2L2-PABPN1, HAPLN1, PPP2CA, GGA2, TFAM, MOSPD1, KARS1, AP1M1, PTPN23, CASKIN1, ACSF2, PRR11, CHN2, APC2, CREB1, ZNF260, CLASP1, EPB41L5, ZNF592, SCYL2, B9D1, GANAB, CDC42, SMAD5, CLK1, PTP4A1, RPL36, TRIL, NUDT11, MROH8, USP28, ARPC4-TTLL3, RNF41, HSD17B11, CEP85, ZACN, CIRBP, ACAP2, HMGB3, FAAH2, SLC39A9, TRIB3, KIF26A, LMTK2, COA4, GHR, TATDN2, SLC3A1, CIAO1, TBC1D13, HDDC3, UBXN2A, RBM12B, CYTH2, ATN1, PRRX2, CDC20B, UBALD2, KIF5B, SKI, NSD1, ATG3, PATL1, WNT2, SOSTDC1, LPAR2, MRPL51, RAD23B, CTDNEP1, TBL1X, PLEKHM2, KDM4B, ZBED6, ZRANB3, UBQLN4, TP53INP2, B3GALT6, ZMYM3, HEY2, P3H1, MBNL3, CENPS, ST13, GRHL1, FNBP1, PDE8A, TRIM28, ACP2, C19orf44, RB1, EDN1, CSF1R, ZNF516, SDF2, REXO1, SMYD5, PPP5C, ZNF608, WIPI2, METTL5, PAPSS1, SMO, SNAPC3, CNP, SAYSD1, TMEM178A, PCDH1, EXOC7, MAZ, SBDS, PHF13, RNF214, UBE4B, SORT1, ST8SIA6, RBM15B, TFAP2C, BBX, UBC, CD320, C11orf65, MKNK2, FAM89B, SP2, MDH2, ZIK1, ECE1, RABL6, PPM1H, SERPINB9, RNF121, EARS2, CHM, BABAM1, DCBLD1, ATP5MF-PTCD1, SLC39A1, SFPQ, NANOGP8, PAK2, VAMP2, PLK1, ZMYND11, ZMIZ2, UGGT1, SEMA3E, TMEM185B, DYRK2, FIGNL2, CREB3L2, CD200, PTAR1, ANKRD52, PCOLCE2, SEMA6B, CCDC85C, RNF126, COG8, ZC3H11A, MMAA, MMP15, TMEM59, CCDC88A, CTSZ, ZNRF1, IMPDH2, ZNF616, CLUH, RAF1, ADIPOR1, STRIP1, PABPN1, FAM53C, DDX6, AURKAIP1, ZNF766, ILRUN, PIP4K2C, GOPC, PTK2, YTHDF1, CBY1, MCM3AP, NAA50, RNASEH1, TRPM7, SETD6, FKBP14, SRPK1, TUBB6, PDIA3, LSM14B, VEZF1, SLC25A29, SAP30BP, CXADR, CHLSN, DAG1, VWA1, TMEM167A, PIGF, KIF20B, DOCK1, HNRNPAB, NISCH, IPO7, KBTBD7, CHTOP, CCAR2, PKP2, MDFI, NUP43, XPC, PDE3A, SDR39U1, FUS, TRAF7, SLC35F1, APLNR, SGSM2, CTSA, NUMB, CAMTA2, WNK1, HARS1, MAST2, VPS4B, GUK1, ATF7IP, CSK, RCBTB2, GAS1, CSMD1, DCAF13, DRAM2, BIRC5, CAB39, PLXND1, AFF4, BIN1, MVD, PNKD, ACVR2B, CNIH1, PMS1, RHOT1, NUP188, ERVK3-1, TUFT1, SUCO, YAP1, PRPF4, REST, SEC11A, SPDL1, EFHC2, DVL3, CAMSAP2, PREB, DDIT3, APPL1, NUP62, IVD, CHPF2, UBTF, SPINT1, SGPL1, ACTN1, CAGE1, PDP1, BLOC1S2, GLIPR1, AMN1, VRTN, E2F5, HEXB, CECR2, ARL8A, TMEM254, SKA3, PPP2R5D, SRSF3, MRPL19, NKIRAS2, TMEM220, PON2, GTF3C4, NDUFC2, PODXL, YWHAQ, GRK2, NUFIP2, EIF4E, BMF, RYK, SRSF7, INA, PTP4A2, TRPC4AP, PANK3, EPHA5, CSNK1E, PIGK, S1PR3, NPDC1, AMZ1, MSI1, RNMT, CTSD, QRICH1, MTMR3, PEX26, PCBP4, TMEM97, ATP5MG, ZNF655, ARPP19, SMARCD2, INPP5F, HMGB2, BASP1, LRRC75A, EIF3L, ANO6, GPRC5B, CDC42EP4, CHTF8, MIER2, ZFAND3, HMG20B, CARM1, LAMC1, SCAF8, CHCHD4, PXN, MAN1C1, DDX19A, TOR1B, TAFAZZIN, TNPO3, ZFP36L1, AMOTL2, SIRT1, GMPR, SRSF9, PJVK, TWF2, PABPC1L, PELO, SCAF4, ARFGAP2, GAL, CBX5, HSPA13, MARK2, FERMT2, NUDT5, FOXM1, GPS1, USP33, FASN, PSMA4, MNMIP1, ARHGAP21, ASRGL1, ACE2, HDLBP, ACO2, KCTD5, MICU1, VTI1B, MRPS7, CALU, RCC1, ATXN2L, NAV1, CMIP, TMUB2, SLC16A10, PIK3R1, RDH14, RANBP2, PPP6R3, ARFGEF2, ZBTB44, LONP1, ITGA1, CIB2, ZRANB2, ACTB, PPID, OBSL1, UBE2L3, C13orf42, PCBD1, PCGF3, BOK, ANOS1, TMEM164, PRMT2IP, DDB1, POLR1D, SMG7, RPL30, MYO10, DNM2, ATP6V0A1, ZNF160, SPINDOC, CASTOR2, SEMA4A, U2SURP, POLR1F, IGFBP4, UBE2R2, CBX2, ASNSD1, PFDN2, COL6A3, TMX1, PLPP1, FAM120A, BRCA1, KANK2, SNN, HSP90AB1, EHD4, MNT, BBS4, DCAF6, MCL1, MRPL50, PLEKHG3, CHEK1, MPRIP, SPEN, URGCP-MRPS24, CASC3, BAZ2A, FNBP1L, SPRED2, DALRD3, YJU2B, DCAF7, ZNF185, COL26A1, PRKD3, TPT1, TTC9, TIMP3, NT5C1B-RDH14, G3BP1, TGFB1, SSH1, IDS, JAM3, CBFB, DLG4, RNF10, ZC3H18, BRD1, COIL, LOXL2, ZNF292, TRAK1, PPP1CA, SOD2, N4BP2L2, ZFTRAF1, SPRY2, NR2F6, SLC25A48, RFWD3, MKRN2, ITGAE, HNRNPDL, SH3BGRL2, ATP13A2, RPUSD4, SRCAP, SPTLC2, PRKACB, TSLIG3A, PAQR4, RANBP9, EEF1G, KDM3B, CCNT2, SLC5A6, OLFML3, BCKDK, CHD4, FRMPD1, FBXO11, ZNF600, ZNF518A, ICE1, DSE, SUN2, TMEM60, GDPD5, CCT6A, MLLT1, TRIM6-TRIM34, SMAD2, SSRP1, BUB3, MYBL2, TMEM158, TOB2, CABYR, GUSB, ARHGAP28, SLC7A8, APBB1, GPATCH8, APP, SEPTIN6, ERLEC1, SIGIRR, TAF6, ARRB1, NDUFC1, INTS15, BRD4, COQ10B, PNMA8A, ZNF710, PLEC, NEO1, NXN, CNOT1, RABGAP1, KCTD10, HIF1A, STAG3, MRAP, MALSU1, FKBP10, ANGPTL4, POLR2H, PDPR, GRAMD1C, PPP2R5E, ANKRD13A, RMND5B, ARHGAP5, PNISR, ABI2, CCDC6, CLPTM1, SENP1, WBP1L, TP53I11, NAV2, TIAL1, HEXIM1, KCNK1, ST14, CCDC86, GID8, PIGS, ANKMY2, PPP1R9B, LRRC8A, STUB1, PCED1A, RIN2, FOXN3, ACTC1, POLA1, HNRNPD, RPRD2, NOTCH2, VIM, PTPN9, DCBLD2, BAMBI, ERI3, ALG11, PTMA, DZIP1, DNM1L, SMAD6, FAM20A, VPS37B, MRFAP1, CAMK2D, ANKRD10, EEF1A1, PANK2, DFFA, PPP2R1B, EMG1, ACIN1, NCOR1, LHFPL2, EPHB4, MAP1LC3A, MRS2, EVX1, AP3D1, LMO4, SF1, KIFBP, QTRT2, STIM1, TNK2, EXD2, MBD3, RNF114, FXR1, C6orf120, MOCS2, POLQ, SLC5A2, SESTD1, SMC1A, EIF2B1, SLC16A3, WARS1, PIK3C2A, ZDHHC18, EFS, PAAF1, CHP1, DIPK1A, FOXP1, ANP32E, ENDOG, BCOR, RPL23A, ZBED11, ANKRD40, KCNMB3, EIF3A, ERMP1, OSBPL8, FKBP4, FAAP100, GSN, SNRPD2, OGT, KIAA0513, VSTM2B, FNDC4, POLRMT, BAX, ATRX, MAP3K3, NUTF2, SLC4A1AP, IGF2BP1, PEA15, ZDHHC20, USP34, CRKL, COL18A1, DGCR2, SLC20A2, HACD3, PKMYT1, PLEKHJ1, TOP2B, CHD2, FBXL19, B3GAT2, KIF11, RMP64, AK4, NMT1, PLBD2, MAPKAPK3, CENPN, MTFR1, MYH9, USP1, VPS37C, TCF12, GALNT17, RNF168, TMEM165, TRIM13, MRPL49, MIB1, PTBP3, KIF20A, CARHSP1, DNAH1, RAB3GAP2, GALNT2, SPNS1, KLF8, NAPG, GADD45GIP1, HOMEZ, ABCD4, SGCB, ZNF626, GM2A, ATXN7L3B, PRKAR1A, DPH1, PHF12, DNMT3B, HSPA4, SH3D19, ZNF273, DHCR7, GNB1, ETF1, ISYNA1, UBE2G2, ARPIN-AP3S2, TBXT, CSNK1G3, NAB2, SLC9A6, ADCY1, GNAI3, C11orf24, INSYN2B, DTX4, LRP1, RAB18, AMMECR1, CALCOCO2, SYNCRIP, CPNE3, KDM4C, TRAPPC9, UBAP1, KAT7, SH3GLB1, RNF24, WAC, GSPT2, MTHFD1L, SRGAP2, KIZ, CLIP3, MPHOSPH10, APH1A, COTL1, THY1, CPD, MDK, TUSC3, SOX12, USP32, MKI67, CNPY2, ENTHD1, CHD1L, PRSS12, SLITRK2, RC3H2, ADGRA3, EEF2, KLHL23, SERINC5, CYB561D2, DLGAP5, PDGFC, TMTC1, SH3GLB2, SRP19, SLC38A2, YBX1, FAM120AOS, CLASP2, CNPY3, AKAP12, CAPNS1, KDM2B, KHSRP, SERINC3, MAP2K1, TGIF2-RAB5IF, G3BP2, SLC4A8, UNC119, TRUB1, SMAGP, GNB4, DRC9, SYT7, EPN1, TMCO1, AKR1B1, CKAP2, ABHD12B, AAGAB, C8orf82, PRKAB1, TENM3, KLHL18, ZNF32, TMEM132D, MBP, ZNF738, SOWAHC, MATR3, DNAJC5, TMEM109, KLC2, IL4R, CCDC71L, AFG3L2, SPIN4, DHCR24, DCAKD, TBCB, KDM5B, ADAMTS4, WTAP, TES, PJA1, CFAP20, PIM2, AP1M2, MTRFR, BEND4, RPLP1, CNPY3-GNMT, SKIL, CYP1B1, IGSF10, LAMP2, LRRC58, GDI1, TGS1, FAR1, TSC22D4, RPP25, CCNF, CMTM4, MON1B, B4GALNT4, LAPTM4B, PXDC1, RAB34, TRIP10, STK35, HSPG2, TMEM170A, RPRD1B, CPSF7, AP3S2, BNIP2, NECAB1, IPO9, EFNB1, ZNF90, YIPF6, OST4, PPIF, MBD2, TAOK1, RPUSD3, WASF2, HNRNPF, DNAJB6, RPS28, LMBR1, PICALM, BTBD2, GOSR1, SARM1, KLF7, PHB2, DBN1, RAB35, RPS2, DENND5A, LARS1, LMNB2, SON, ATXN10, CERK, EFCAB14, LDHB, SPAG7, GRB10, MARCHF6, MRPL12, ZNF217, BRD3OS, CMPK1, KANK4, SLC24A5, RAP2B, VMA22, ARPC4, UBE2V2, RFX5, EIF3B, COL4A6, C11orf68, GSK3A, SAV1, RHBDD2, SS18, C1QL4, CLDN12, WDR82, PPAT, ITGA7, EIF4EBP2, DIDO1, KDM5C, MTO1, KDM2A, PARP1, MMACHC, IGF1R, CNTNAP1, PHOSPHO2-KLHL23, GGT1, TTF2, TLE1, PPP1CC, ARHGAP35, GSTP1, BICD2, GNS, ZNF532, AKAP3, NOL7, NSRP1, HAUS5, RNF11, PXDN, CACNA2D2, PTPRF, DHX32, NAPA, HNRNPUL2, IGSF8, LRRN1, INSYN1, DIXDC1, PIN4, JADE2, BTBD3, TCHP, SPATA21, SLC35B4, HYCC1, RBM4, NETO2, COPB2, PWWP3A, YAE1, WBP11, FAM193B, CD164, NACC1, SGK1, MEGF8, SCD, TRIM71, RPL37A, MSI2, ARHGAP12, TMEM259, UPRT, RBPMS2, TLDC2, TEAD3, CTNNB1, PAN2, NKX1-2, PSMA3, PIF1, DPYSL3, CA13, AARS1, DNAJC14, ZCCHC10, RAB6A, SLC31A1, KPNA3, TXNDC15, CEBPZOS, ERLIN2, UBE2S, TMEM200B, MYCN, PABIR2, FRAS1, EFNA1, PHF3, FASTKD5, SRM, CHD6, ANKLE2, TBCD, PRRC2B, ITFG2, ADAM10, BSDC1, OAZ2, BAP1, TJP2, NSA2, HPGD, MTCL2, SLC39A10, PACSIN2, LZTS1, DDX17, ARL1, ETV5, TMOD3, PSKH1, NR1D2, SCAMP2, E2F1, KCNS3, VPS72, PTPRG, PRRC1, GNA14, FAF2, LMBR1L, PGGHG, SPAST, FAM124A, SERPINH1, NAP1L1, MAVS, KIF5C, SOCS4, UBE2Q1, RPL10, RERE, STK24, IFT57, NLK, YJU2, RELA, MINDY2, KLHL9, VEGFA, THAP3, AMFR, PRDX4, UNC45A, MED15, USP9X, ORC2, DEDD, ZNF865, FIGNL1, FN1, SEPHS1, GOLPH3L, RNGTT, C1orf198, TEAD4, FAM3A, ACADM, MIER1, FKBP1A, CXCR4, DCTN5, CGGBP1, WIPF2, TSKU, SIRT3, MIER3, ADD1, ZNF33A, ZNF678, PSMD8, NONO, NAF1, AARS2, HS2ST1, GGPS1, WDR41, SOCS3, PRTG, TOLLIP, TTC1, HNRNPA1, PSMD3, GNAI2, YWHAB, KIAA0319L, NEMP1, SBNO1, ZNF121, PFN1, SMNDC1, ZNF547, DNAH11, PTPN11, DOK4, PLK4, USP12, JARID2, MAP4, MMP14, USP10, DNASE2, NDUFS5, ASAP2, IL4I1, MRTFA, PIK3R2, RPSA2, SETD9, GNAL, HIP1, FKRP, BACE1, PAIP2B, MAP3K12, ZER1, GNG2, RPP30, RAB31, PPP1R15A, ZMYND8, KCNK12, RPL8, NCOR2, TGFBR1, INPP4A, RBM14-RBM4, CELF1, CCDC127, JUP, ZNF48, NUP58, TFCP2L1, LDAF1, PLIN2, TSC22D4-C7ORF61, GRAMD4, SLC43A1, CDX1, DYNC1LI2, P4HA1, ZNF91, RRBP1, ID4, MRPL20, ARSG, NAA38, USP42, RASGEF1A, MGAT5, DNAJA2, ETV3, CDS2, HS6ST2, PPP2R3A, USP53, CLSTN1, NELFA, AP1G1, ZMAT2, AGPAT2, BECN1, JMJD1C, POC1B, TRIOBP, TMEM14A, WDR91, SNRNP70, RNASET2, TXNL1, FAM174C, ARHGEF11, FBXO46, YWHAZ, ADD2, BCL2L12, USP4, ABL1, PPHLN1, RNF26, ASXL2, TMEM123, WDR26, DEPP1, CCNB2, GINS1, AP3S1, COPS4, CSNK2A2, PMF1, OAZ1, IRF2BP1, RTF1, SRRM2, CRISPLD1, CLN5, RBM14, HUNK, EP300, AZIN1, TAF1, ABCF2-H2BK1, SSBP3, GLB1, MARCHF5, CLMP, UFM1, ZNF395, POLR3A, ZNF276, ALDOA, DHRS13, MLLT11, PHF8, TOP1, MAX, ATP2A2, ZCCHC8, CNPPD1, NEK9, FAM227B, PMF1-BGLAP, PHF10, SIX5, TMEM11, RPRM, SBK1, STX2, CDCP1, NAXD, KIF1C, UBE2C, CCNG1, CYP51A1, TIAM1, TPTEP2-CSNK1E, SNRPN, ZNF787, MEN1, ERBB3, SPINT2, GNAS, TCERG1, NDUFC2-KCTD14, TANK, CCDC124, EIF1AD, WDR47, PP2D1, TTYH3, CENPO, TNFAIP1, SMG1, FLNB, PABIR3, ZNF431, TRIM6, SLC25A17, NAA30, EXTL3, NDST1, UTP3, OSER1, TAF1L, DST, HDAC3, HYCC2, HSPH1, TBX3, MAPKAPK2, ADAMTS19, C2CD5, NENF, SNX2, METTL21A, DHX15, FSCN1, TXLNA, TGIF2, ADCY3, DERPC, OS9, UBXN4, L1CAM, MSL1, MGST2, LRRC24, HIC2, UBE2H, RIC1, GPBP1L1, WRNIP1, RHOBTB3, FOXO4, CFAP73, SENP2, POLDIP2, ZBTB2, TSPAN16, TUSC2, HEATR1, TMED10, CACNA2D3, PLCG1, IGBP1, CCDC14, DMTF1, KXD1, WDR33, LYN, ILF3, RNF44, ACTG2, COL4A5, EHD3, SRRM1, NUP133, OLFM2, NOA1, SOX4, ADAR, RBM18, ME2, KLHDC2, CALR, MRPS18C, EPB41, MARVELD1, REEP3, NECAP2, STT3B, LSM3, EAF1, NUBP2, ZNF598, HIBADH, ZCCHC14, IGF1, SPRY4, KSR1, FEM1A, MGST1, EID2, RLIM, TSPAN18, SALL2, LAMB2, LDLRAD2, SNX12, RCOR2, POGK, HSD17B1, TP53, VCAN, CSNK1G2, RRAS2, MAEA, PDF, B4GALT3, SH3PXD2B, ACTR3C, SDC2, TGOLN2, LOC112694756, RNF166, CBL, FAM168B, GSPT1, ANKRD11, TRPC5, RAB3B, DOP1A, CNOT6, NCAPD2, RAPGEF1, ZMYM1, TCP1, DPY19L3, FBXW8, LMAN1, TRIM17, SAP130, ZNHIT6, ALPL, CDC34, APOE, HNRNPA1L2, UBAP2L, GTF3C1, ZNF106, ZP3, SYT6, GOLGA3, HMGN1, MOB1A, NINL, RNPEP, RRP15, LLGL2, SUPT6H, SLC25A36, ZNF607, AACS, KIDINS220, YWHAG, IGLON5, NIBAN2, NRBP2, NALF2, ARFGAP3, GJC1, ARFIP1, CHRNE, TMEM131, ZFP91, METTL16, FBXO34, FOXI3, MAU2, CNOT9, MBTPS1, CDV3, POGZ, PLEKHG5, DNAJC10, TRIM2, FBXL14, PPP1R15B, CCNJ, UBR4, ZNF28, SRC, FOXK2, RALB, GALNT6, WDR55, HNRNPA0, CCDC82, MPI, TUBG1, UTP14C, RBBP6, KPNA2, SUFU, VHL, TMEM192, CENPS-CORT, CSNK1D, FBRSL1, SEPHS2, DMWD, SELENON, ZNF644, POLG, SAFB, OTUB1, PYGO2, SPCS3, ARID1A, PTDSS1, ANKFY1, UBE3A, SLC2A4RG, RUSF1, TRABD, FOS, TOMM20, CDC5L, TSPYL1, PSEN1, IL17RD, NTMT1, SGO2, MRPS25, AHCY, MCMBP, AFAP1, ACBD3, HSPA8
Column: 41467_2025_57490_MOESM5_ESM.xlsx-2-Gene_name

Genes (1755): GNA11, SRSF2, CDC14B, PICALM, ERLIN1, SPOUT1, MCM4, YIPF5, SLC7A6, RRAS2, CCSER1, FTO, CGGBP1, TMEM50A, MICALL1, ARL5A, MSANTD3-TMEFF1, HSP90AA1, MCL1, TMEM185B, SLITRK2, ITGA6, MYL6, PANK3, ZC3H13, VASP, MOB1B, TEX264, MPI, HFM1, TMEM178A, PPP1R2, ESRRA, TXN2, THOC6, EIF3A, SNAPC3, PRKAR2A, WWC2, AMMECR1L, KPNB1, SCAMP2, SEC62, USP32, VANGL2, CCT5, GABRR2, DIABLO, SUPT7L, PSIP1, ASB6, TMEM200B, PLEC, DR1, CCNYL1, CKB, IQGAP1, ACP2, NAA10, PHF2, MED15, SP1, CSRNP2, CDK9, SET, NUCKS1, PRR15, YPEL2, MRTO4, CCDC127, CILK1, DMWD, TM9SF2, TIMP3, ATG101, PKD2, PPIL1, LZTS1, TBL1Y, CHAF1A, AK4, NBL1, ADH5, CERS5, MDM2, PP2D1, SH3BP4, ARL4D, DPH1, RAB14, NPEPPS, ARPC3, UBP1, KCTD20, TUBA1B, CCDC97, KHDRBS1, MAP4, PNRC1, IL6R, CLSTN1, GDE1, POLDIP2, BLCAP, GLIPR2, CSNK1D, GPRC5B, S100A11, ANKRD17, H3-5, CAMLG, SPTBN1, RPP38, PHB2, NCK2, BIN1, CHTOP, TASOR2, ETV5, TCF3, PRKACB, RBM42, COL6A2, AXIN2, RAN, ENTR1, SKI, PCOLCE2, STX16, YTHDF2, ATG5, HAPSTR1, ADCY3, ARFGEF2, MLLT1, KLHL18, STAM, FAR1, CSK, LAPTM4B, MEX3D, MMP24-AS1-EDEM2, SUMF1, PHIP, AP3D1, KRAS, LDLRAP1, SDE2, ACTR3, ZNF28, TMEM165, GPR108, B3GNT7, ID2, SRPK1, DHX8, E2F5, WAC, PNMA1, SLC25A1, CBX5, RAB11FIP1, MAZ, ZNF232, RAB18, LDLRAD3, APMAP, COL23A1, YARS2, SHC2, ATPAF1, DPYSL2, ARRB1, PSMD3, MOB1A, DIXDC1, SLC25A48, GUSB, DCAF7, TMPO, UBE2F, RBMS1, BCL7B, CPSF4, SHMT2, WDTC1, EXD2, BMF, WDR82, KLF7, MYO10, BRD8, RPS8, MKNK2, EIF4E, CCNY, BYSL, NUP50, USP9Y, TMCO1, CDC42EP4, FAM107B, PTPRG, MRPL44, CPNE3, SLC25A46, SIN3A, OSBPL8, TMEM263, UBALD1, ILRUN, SLC7A8, DUSP3, KDM5C, NET1, PRPS2, C5orf15, TMEM9, UBE2Z, HNRNPA3, RELA, YIPF6, ELK1, NECTIN2, FUZ, AKAP1, MSC, C1orf105, FOXN3, DALRD3, NCK1, RBM22, SALL4, MAT2A, MICOS10-NBL1, SND1, CTBP1, DEDD, AHCYL1, GABARAPL1, PIM2, VHL, NDUFAF7, LIN28B, PMPCB, ANKFY1, UBE2V1, HNRNPH1, TBC1D1, LRRFIP1, RASL10B, TFIP11, ARMCX2, ITGB1, RESF1, PYGB, ASIC2, JAM3, GALNT1, LMO4, PFN2, GRHL1, LMAN2, SLC5A6, SAMD4B, TSC22D1, TUBB3, POLB, DDX17, PRRC2B, PRKAR1A, MEX3C, SRPRB, PSMF1, SNX5, PIN4, ZMIZ1, TTYH3, TGIF2, PRR11, KDM3B, CA13, SLC25A44, H1-10, PRSS23, SH3PXD2A, CELF1, EIF4EBP2, CKAP5, ZFP36L2, MYSM1, CLTA, MAP1B, RNF38, HYPK, PHF8, SPIN4, MAP1S, NUP62, ARPC1B, PDZD2, PATZ1, LUC7L2, ZMAT2, RALB, CABIN1, REST, WDR45B, PPP1R12A, CCNA2, UTP3, SMARCAD1, MRPL17, VPS4B, PFKL, UBFD1, PBX1, SLC35A2, ICE1, CDCA4, WDR6, FBXO46, PPP3R1, NDST1, RABL6, URGCP-MRPS24, EPHB4, PLOD3, SLC35D2, TMEFF1, SLC2A1, OTUD4, R3HDM4, SEC16A, RBM25, PHF3, BRPF3, LRP1, DCAF16, CISD2, MCM2, HSPH1, CWC22, LRTOMT, SON, CNOT1, INTS15, EHMT1, GSPT2, ELMO2, IRX6, NAF1, ZACN, RALGAPB, NIBAN2, PCSK1N, MAF1, WDR48, KLF17, SERPINB9, RALGAPA2, ABL1, FLNA, MAP2K2, TMBIM6, MTFMT, PBRM1, ATP6V1C2, RER1, LPAR6, MINK1, NUDT3, SPATS2L, BAG5, ZC3HAV1, CA14, BCOR, PACSIN2, NSA2, NUDT4, RCHY1, C19orf85, PPP6R3, TSN, USP9X, CHRAC1, DAG1, LRPAP1, XBP1, FAM234A, UST, SAYSD1, TFE3, PWWP3A, CEBPZOS, NDUFB5, CAPNS1, SORT1, PDLIM7, KDM4B, NDFIP2, SEPTIN2, BAX, IER3IP1, NOP58, SLC71A1, ZNF761, GOSR1, AASDHPPT, PSEN2, TRANK1, RPS4X, MSH2, SRSF3, TPM3, TLNRD1, TRAF4, FOXH1, NUDT1, NDUFB9, SRP9, GNB4, POLR2J, G2E3, SOWAHD, HNRNPDL, HYAL2, YWHAB, TIMP2, PPP2R1A, FKRP, ATP11A, LEPROTL1, TAF1C, RASSF4, EIF2S3, GNG5, PLD3, SEPTIN6, ZBED11, HDHD2, TMEM87A, RPRM, DDX6, DVL2, ZNF516, SF3A1, EML4, BUB1B, KCTD10, PRMT6, SOCS3, GTF2F1, TCEA2, AMZ1, CTSL, PYROXD1, PPP6R1, GMPR, UBQLN1, PPP1CA, G6PD, ANKRD40, FGF16, TPTEP2-CSNK1E, ABHD12B, SP3, DDX27, NKIRAS1, TENM3, PTOV1, VTI1B, ZNF316, C2CD5, MTSS2, NUBP2, RUFY2, TUFT1, EMG1, SLC25A11, OGA, OGT, TRNP1, DUSP22, WIPI2, ESYT2, DHX9, TTC17, CSF1R, ZNF587, LSM7, POLR2D, RHOB, PAWR, PAM, ARPP19, NUMA1, MACF1, NAGA, SRSF11, CTCF, PLTP, HSPA8, SCAF11, EPRS1, HNRNPK, CCND2, EIF3B, ZDHHC20, CNOT7, VPS37B, GPAM, PELP1, AP2M1, LDHD, PSMC5, GTF3C2, PCYOX1, MFGE8, KAT6A, AARS2, SEMA6A, TMEM259, TFCP2L1, LOC112694756, BAZ1B, UBE2I, NRAS, EIF3H, ANKS1A, YBX3, RPL29, NSUN2, ZNF638, KLF8, PLEKHG3, SCAF4, CHERP, CAPN15, IGF2BP3, MIDN, RPS19BP1, PABPC1, RNF168, DIAPH1, GNB1, INCENP, HUWE1, FBXW11, KLF4, RNF26, ATF4, SLC25A3, C13orf42, MTDH, CMTM6, IRX1, SENP1, ST8SIA6, ZNF444, HDIP1, NAV2, MARVELD1, RRP9, KLHL10, THAP4, PXN, PCDH7, STMN3, MMACHC, FUBP1, FADS2, MIS12, COPA, AHCYL2, GARS1, SRSF1, PSMD13, FTH1, APRT, CYB561D2, PTMS, BHLHE40, CA4, RUVBL1, SNRPD2, PREB, HMGN4, HSD17B10, ENO1, SGCD, ENSA, LAMC1, AFF4, PROSER1, PPP4R3B, HDHD5, SNRNP200, NCOA1, TOPORS, MRS2, KIF1C, ZNF217, TAF1, DDIT4, FLNB, CCT7, SRF, MAP4K4, UBE2G2, ZNF106, CDC42SE1, ZNF146, PLCG1, CASC3, CC2D1B, CSNK1E, ARID3B, MLLT10, TAOK2, ZC3H18, GTF3A, CAMTA2, AHCY, PPIB, CTNNA1, CTR9, ARAF, POLE3, NR2F6, LAMA4, CHD8, PWWP2A, QKI, FKBP8, STK11, MGAT1, PTAR1, JTB, MAPRE1, PHKG1, VRTN, SLC71A2, CNNM2, HTT, OSBPL3, PUM2, RBM14-RBM4, TOR1A, LGR4, SSU72, NMT1, MTRFR, ZSCAN10, YIPF2, AFDN, PVR, TGS1, LMAN1, PFN1, MAPKAPK2, TSGA10, RNF167, PAGR1, MMP2, NES, NDUFS5, WLS, PDS5A, EARS2, TCP1, FSCN1, CCDC120, SCAF1, CAPN2, SLC16A2, LEMD2, RACK1, PYGO2, DCTN5, MMP14, SRC, SIRAL1, LSR, DYNC1LI2, SMAD6, RPL28, NAP1L3, KMT2D, TCEAL8, CHD2, PYCARD, TMEM129, CMIP, ABCC4, YRDC, PTGFRN, HERC5, TUG1, MTCH1, GTF2A1, POLR2H, AKT2, CDH2, LYRM4, SLC16A10, NT5C3B, TMEM170A, ANKRD28, UTY, GET4, TUBA1C, AP5M1, PUM1, ERH, PRPF38B, SLC38A2, VAV2, PRPF19, FASN, KCNAB1, SLC4A8, GLYR1, NECAB1, NOTCH3, ALYREF, GLUD1, MDK, ATN1, BAIAP3, TCF25, PPM1N, ASXL1, CARM1, FBXO45, COPZ1, WBP1L, FTSJ3, SDCBP, CREBBP, SUSD2, ERI3, SGK1, DYRK2, TMEM64, EEIG2, DCAF8, DAZAP2, WSB2, GCN1, NRCAM, ACSL4, SELENOO, MLEC, ARFGAP2, ITGAV, RC3H2, DVL3, VAT1, CAMSAP3, AKIRIN1, FBRS, GSTP1, ACTR3C, FNDC3A, VASH1, BACE1, USP7, ZNF608, LARP1, EGR1, MAST2, EPS8L2, TPD52, COASY, CLUH, HNRNPUL2, PLXND1, GNPTAB, PRXL2A, FOS, ASAP2, LETMD1, ZNF730, BEX4, PPM1H, SH3PXD2B, SERP1, DNAJC10, ENAH, UBXN2B, MVD, PUDP, SETD1A, NRK, SLC16A3, RAB29, RAB8A, AEN, TLDC2, MDFI, G6PC3, LSM10, ADNP, AP1S1, LONP2, ARMC1, UBE2R2, CALM3, ADAM19, DBN1, EIF1, UBL4A, ERLIN2, CCDC12, NOLC1, PRICKLE3, SPATA6, BPNT2, TMED1, CACNA2D3, CCDC30, LRATD2, S100A10, PODXL, TRIP12, ATP2A2, DSP, IGF2BP2, SETD2, PDPN, KBTBD2, HNRNPU, HEY2, SEC24A, MFN2, CNP, UBE2E1, CDC42SE2, GSE1, JPT2, ZFAND5, ZSCAN9, CDCA5, GNAS, MGST2, CBX1, R3HDM2, ZMYND19, FRAT1, HPGD, ATP11C, SECISBP2L, FAM53C, SOX13, ZCCHC3, SOX12, CMTM4, SYNCRIP, SENP3, IRF2BPL, DARS1, TRIM28, UTP18, CCDC85B, HEG1, GCNT7, SMARCD2, RPL8, OTUD5, LIMA1, AUNIP, PBDC1, PKD2L2, ERRFI1, RIMOC1, ATP6V1E1, EXOC7, DEDD2, ID4, OBSL1, ATXN2, UBAP2L, TFAP4, MVB12A, ITGA9, SLC2A3, DLGAP4, RAB1B, ACSL3, CLIP1, PEDS1-UBE2V1, SNX4, SERPINE2, KAZN, ALDH9A1, KHNYN, MYC, LYPLA2, NDUFA13, SKIL, PCBP1, DFFA, SREBF2, DPYSL3, NKX1-2, YAE1, MPZL1, MBD3, MMP24OS, GRB10, MAPK1, SNX17, KCTD2, TFDP1, RSU1, BLMH, RPAIN, NPLOC4, DNAJC9, SOD2, ESCO1, C19orf25, ITM2C, CCPG1, CTSA, GCNT1, MED28, HMGCS1, WNK2, PSMA7, COL4A1, ADAMTS1, CITED2, ZHX2, B4GALNT4, IL4I1, SEPTIN7, U2AF2, MTA2, RANBP2, ALG2, USP4, ARID1A, EIF4G1, SLC1A5, GNPDA1, TPT1, RPS6, ZNF33A, AMD1, SNRNP35, MAGED1, CHP1, ACIN1, RBPMS2, ORC6, RFC2, CTPS1, TMEM127, BCCIP, TMEM97, SHISA5, CDCA2, HSP90AB1, PPP4R3A, DHRS7B, SLC35A4, FRMD5, CPNE1, MIS18BP1, TSKU, KSR1, HARS1, ELOA, AMMECR1, SYTL5, FBXO21, RNF34, UBE2K, RPS4Y1, PIK3R2, GOLM2, BASP1, GTPBP1, CNPY3-GNMT, RRP15, SMOC1, RRBP1, WSB1, GABRP, PPP2R5D, ERBB2, IP6K2, PRTG, EIF6, LTBP3, VWA1, ZBTB44, ZNF770, AKT1S1, ARPC5, TPI1, CLCN7, AP1B1, RIOK2, TAF7, LAMTOR1, SLC35B3, CSNK2A1, PAXBP1, LAMP1, YAP1, SWAP70, SLC19A1, TUBB4B, GPT2, MTPN, PRMT5, PBXIP1, ATP6V1G1, SBF1, AARS1, GJA1, CCT2, BABAM1, PPCS, NANOG, ALDOA, MYCBP, PI4K2A, RAB5B, CTSV, PRDM1, RNF2, MLH1, CRACD, PRRC2C, RAC1, ZDHHC7, IGLON5, HDGF, GGH, NSD1, PPP4R2, ZNF358, BICD1, BRWD3, PIP5K1A, SLC23A1, STK24, ADAR, MYL12B, DNM2, RRS1, KRT18, SCAMP4, DDHD2, RPF1, ECE1, SH3GL1, SOX15, NHSL2, BEND3, UBE2Q1, SMC1A, SCRN1, OXSR1, TNFAIP1, CDC25A, SLC12A9, MBD2, MTA3, DIDO1, SDR39U1, UPF1, PEDS1, PRKAB2, MROH8, WDFY2, TMEM63A, SERTAD3, DST, RPSA2, PPP6C, BTBD1, CHD6, RAB2A, STX3, POLR3H, PIM1, RCC1L, EEF2, ASH2L, SERINC4, ANGPTL4, PCDH1, GOLGA3, ADM, CTDNEP1, GLG1, DTWD2, THAP11, MYH9, SOCS4, SUPT4H1, WASF2, HSPA9, SLC35B4, B4GALT5, FRAS1, AAR2, MIMS2, SLC35A5, BIRC2, MORC4, IGF2BP1, FASTKD2, CDS2, IWS1, RPS7, CASP3, GTF3C5, HCFC1R1, NF1, G3BP1, RPS10-NUDT3, HIVEP1, HDAC7, ATP5MF-PTCD1, RPS23, MAPK3, UBTD1, NCLN, MAPK6, GDI1, NUMB, LMNB2, GATAD2A, CHST12, MRPL50, GALNT2, UBE2G1, AHNAK, GRAMD1C, SYNC, CHST2, EIF3J, PSMA5, PTBP1, MRPS25, SPINT1, MFSD11, CERS6, ATRAID, SKP1, ADIPOR1, ENPP1, PERP, PRDX3, PPP1R16B, C11orf96, MYO6, BARX1, PDIA4, TMEM132A, RAB5C, STK35, SF1, CLASP1, IPO7, TFAP2A, IGF1, TXNDC15, PI4KB, TUSC3, TTL, RAPGEF1, BRIX1, ORMDL2, CXADR, CYP1B1, INPPL1, GSTA4, CHMP1A, CASD1, NUCLEOLIN, COX7C, TSSC4, ATP8A1, DND1, ARHGAP42, TRPC5, MAN1C1, ADD1, SLC39A1, HMGB3, NDUFB4, ZNF675, TMEM51, PPP2R5C, ATF7IP, UQCRFS1, LDLR, DLST, RNF44, SAR1A, USP22, GOLGA4, SOX4, MKKS, JPT1, SAMD11, CDH12, CAPZA1, RBPJ, DCBLD1, ACADM, CASTOR2, NDFIP1, MAD2L2, ATP6V1H, EIF5B, TPD52L2, RALBP1, ZBTB2, UTS2B, RNF19A, ZFTA, GUCD1, MSX2, MAGEF1, YME1L1, ATXN7L3, CD59, LAMB2, HNRNPUL1, UBC, IFRD1, RAB12, PKMYT1, EEF1A1, RPA1, PDIA3, SLC38A1, TLE3, NDUFA7, SLC38A7, ATP5F1D, CHMP7, VPS41, DNAJB6, LAD1, MTNAP1, RASA1, PAFAH1B2, WBP4, ZNF24, UBE2H, PRKCSH, CXXC1, GPX1, RBM12, LMNB1, ACAD9, CARHSP1, PTS, MAPK8IP3, BRD3OS, CSMD1, ZFP91, SNW1, ANKRD52, TMED3, MAP2K7, NCOA2, ERF, ELF2, PLIN3, KANK2, BTBD3, GANAB, CSNK1A1, CEBPB, YY1, PLEKHJ1, RAB1A, CAPRIN1, NUDT15, CALCOCO2, ZFR, PSMD12, QRICH1, PDP1, PDK1, BEND4, POGZ, ZMIZ2, TSPAN18, WNK1, PHTF2, TSR3, CHPF, CCNI, ADCY1, LONP1, TMBIM1, SREBF1, H2AX, IRF2BP2, FGFR3, EIF2AK1, SFRP2, RHEB, SIPA1L2, GGA2, YWHAH, LIMK2, RAB6A, KCTD1, GADD45GIP1, CALM1, SERPING1, EIF4B, SLC3A2, PSMB1, FAM20A, C1orf198, CYRIB, FBXL2, ADAM17, SEMA6D, SLC7A1, DHX33, TLE5, RNF6, APBB1, GRB2, ZNF721, ANP32A, GTF3C1, WDR55, ARB2A, NUP133, FRAT2, CIZ1, PTPRF, CNPPD1, TXLNG, SRP72, PABPC4, SMARCC1, WBP11, FMN2, FAAP20, MYBL2, USP34, AP2B1, GATA2, UNC119, ZNF737, BLOC1S2, AGPAT4, THSD4, PGD, MAP3K7, PTGES3, MPST, KDM4A, SERPINH1, PRELID3B, SEC23B, TKT, ARID1B, STK17A, RUSC1, NUDCD3, CKAP4, MARK2, NAA25, PRPF39, FAM193B, VDAC1, CDK12, SEPHS2, UFM1, HTATSF1, PITPNB, SETD4, C1GALT1, SLC37A3, DCP2, SLC25A39, MAU2, JUND, ACE2, TSTD2, KIAA2013, LAMA5, ILF3, RAP1B, VCL, PPP5C, HEXIM1, KANK1, ELOVL6, ATP6V0E2, PXDC1, SPECC1, MSH3, RBM39, HSPA5, HMGA2, SPRY4, ALKBH5, TRMT112, E2F1, ARL8B, ZC3H14, SMYD5, ARIH1, SPATA9, TNPO3, AKT1, DDX5, SH3GLB2, PIGQ, TENT5B, RB1, SH3BP5, MRPL49, DERL2, ANAPC16, CRKL, UBE2E3, WEE1, RFWD3, TOMM20, BMP6, MTHFD2, FGF13, PNKD, MAP4K3, CAGE1, NME3, CNDP2, ATP6V0D1, SPTLC2, UBE3A, TEAD1, SFPQ, TBXT, RFC3, ARF3, PKP2, KHSRP, AXIN1, CLPTM1L, SEC24C, APBB2, TERF1, DPYD, CAB39, SERBP1, RAF1, BAZ2A, PSMA6, C2CD4C, HNRNPM, ENTHD1, SIDT2, NLN, IFFO1, QSER1, UBTF, MAFG, RMP64, PJA2, MKRN1, IGFBPL1, RAB3B, TGIF2-RAB5IF, RNF10, CTBP2, RRM2, ADGRA3, FOXI3, TRIM71, SUCLG2, VKORC1L1, B4GALT1, RNF4, ZWINT, POLR1C, SHC4, HP1BP3, EPHA5, MID1IP1, CALR, SLC7A5, SRSF5, SLC5A10, BARD1, TOPBP1, PIP4P1, LEMD3, INO80E, PHKA1, CPSF7, SFT2D2, KDM2A, RRP1B, ZNF48, SERINC3, SRRM2, SRM, VIM, NDUFB11, BTG1, MERTK, GTPBP2, PYCR1, MOB4, SLC26A5, ACADVL, GIGYF2, SSC4D, RBM14, FBXL12, NAT14, GNB2, CPT1A, GM2A, PIGS, CDC5L, OCIAD1, SRSF10, ARCN1, RHOBTB3, EPB41, PDE12, OVCA2, TRA2B, IMP3, STK39, OAZ2, VSIG10, FMC1-LUC7L2, MANF, KRI1, GNAQ, SLC38A10, FAAH2, DOCK9, MAVS, FBXO10, TFRC, TUBB6, TTC19, BAMBI, ATMIN, RASSF2, MOGS, RPL7L1, ULK1, TNKS2, KIT, YIPF3, ZNF644, FEM1B, ZNF532, CKAP2, TRIM2, HAPLN1, CALM2, G3BP2, GPC3, GFPT1, HGH1, PITPNA, KRT19, ZBTB10, NDRG3, PPP1R13B, FAM149B1, POC1A, RAB15, CDK16, SUN1, HSPE1-MOB4, PDCD4, TMEM250, RASD1, DSE, PRP4K, FKBP10, CBFA2T2, CHMP4B, ACVR2B, VPS35, PDZD8, SOSTDC1, WDFY1, CAP1, CDC34, CSDE1, KIFC2, NUCB1, DOC2A, POFUT1, PCM1, MRPS24, OTUB1, HSD17B12, BPTF, TRIML2, ZNF281, ARID3A, MTREX, DGKD, NIT1, ATE1, MLXIP, RERE, SRCAP, RAB35, ARMC6, THRAP3, ICMT, GCLC, COL4A2, TARDBP, NBR1, XPO1, NACC1, TMEM205, TAX1BP1, CTXN1, FZD5, USP28, SHBG, NAV1, STT3B, YEATS2, SZRD1, RAB10, TGIF1, PHGDH, ZNF22, CTNNB1, PRNP, PPDPF, MMP25, RPS3, SLC25A29, RAD54L2, LARP4B, SNX22, BMX, ANXA11, PLPP1, CHURC1-FNTB, CACNA2D2, CHD4, PSME3, METTL21A, SRRM1, ASRGL1, LRRC8A, MTA1, EDA, SEPTIN9, EIF5, SUMO2, RPL23A, COL4A5, USP10, FAM168B, EID1, MARCHF7, RPS2, AURKB, CREB3L2, PDK4, TMEM248, GNAI2, CSNK1G2, ARF4, NAXD, MYO18A, HMGA1, RTF1, YWHAZ, IPO11, TMED5, WDR33, EME2, CORO1B, PAK2, SARNP, PCSK7, SORL1, PAFAH1B1, GBA2, SEC31A, ANKRD11, ZNF765-ZNF761, HDAC9, HDAC2, MFSD12, NRBP2, GPAT4, DGCR2, VTA1, MYCN, WTAP, SPATA21, GRINA, LZTS2, PPP1R35, ARK2N, SSRP1, RDX, NFE2L1, BOD1L1, HNRNPA2B1, B3GNT4, RBM10, ZNF90, METTL16, ACSF2, CCT3, XIAP, CYFIP2, FAM120A, MYO1B, SORBS3, JMJD8, FAM222B, COLEC12, HIC2, AGO2, WDR1, SMARCA4, LAMA2, SLC66A2, CTDSP2, NOP56, HIF1A, DNAJA2, RFNG, TTC23L, LRRC38, KHDC4, FRMPD1
Column: 41467_2025_57490_MOESM5_ESM.xlsx-3-Gene_name

Paper: PMC12102168 (part 2 of 3)
